Paper: PMC8562329
Source: Rummagene, which extracts columns of genes from supplementary tables. Genes are given as human symbols even where the study used another organism, and not in the table's order.

Column: cvab007.nxml--Identified_target_s
Caption: Table **2**  Summary of miRNAs and identified targets involved in regulation of TREGS biologyFOXP3EOS, IRF4, SATB1STAT3, IFNG, IL13TGFBR1 TET2 ADCY9 KDM6APDE3BSTAT1TRAF6SOCS1CTLA4 SMAD7MATN2IL4
Genes (7): FOXP3, IL4, TRAF6, STAT1, PDE3B, MATN2, SOCS1
